Paper: PMC8261165 (part 3 of 6)
Source: Rummagene, which extracts columns of genes from supplementary tables. Genes are given as human symbols even where the study used another organism, and not in the table's order.

Column: mmc4.xlsx-Module_gene_list-V16
Genes (289): AATF, ABAT, ACTL6A, ADPRM, AIF1, AIM2, AKTIP, ALPP, ANAPC10, ANK3, ANXA3, AP3B2, APEH, APOBEC3F, AQP12A, AQP9, ARG1, ASAP2, ASIC4, ASRGL1, ATF2, ATL1, ATP6AP2, ATP6V1F, AURKA, BACH2, BCL3, BDNF, BLNK, BLOC1S5, BMI1, BRCA2, BTK, BTN2A2, BZW1, C21orf91, C3, C5, C7, CAPN1, CASP6, CBFB, CCNE2, CCNI, CCNY, CCZ1, CD160, CD72, CDC14B, CDC42EP2, CDH1, CDK8, CDKN1B, CENPH, CENPN, CENPQ, CEP128, CEP41, CIDEB, CIT, CLDN3, CLK1, COL1A2, COL5A2, COL9A2, COPB2, COPZ1, COX7C, CPNE5, CSF1R, CXCL13, CYB561, CYP11B1, CYP4F2, DCTN6, DDX3Y, DEPDC1B, DGAT2, DNAJB12, DONSON, DPY19L4, DSCAML1, DUSP10, DUSP2, DYNC1H1, EMC9, ENPP5, ERBIN, ESAM, EXOSC6, FCHO2, FCRL2, FHIP1B, FLNA, FOS, FOXM1, FPR1, G3BP2, GAL3ST1, GFOD2, GGTA1, GH1, GLRX5, GNAI2, GNB4, GP1BB, GPBP1L1, GPR132, GPR25, GPR27, GPR55, GPX3, GYS1, H2AC4, H2BC26, HACD3, HBD, HGS, HHEX, HIBADH, HLA-DMA, HLA-DOA, HLA-DQA1, HNF4G, HSD17B8, HYCC2, ICOS, IFNA10, IFNA14, IFT88, IGBP1, IL18RAP, IL1B, ILRUN, IMMP2L, IPO11, ITGAX, ITK, ITM2A, IVD, JAG1, KCNJ15, KCNQ1, KIR2DS5, KIR3DL1, KIR3DL3, KLF5, KLHL21, KLRD1, LARP1B, LIN9, LMAN2, LRFN4, LRRC8A, LYZ, MAFB, MAL, MAOB, MAP1LC3B, MED16, MGAT2, MILR1, MMS19, MRPL45, MS4A1, MS4A7, MYO7A, NAV1, NCR3LG1, NDUFS4, NELFE, NID2, NKAIN4, NKAP, NLRP7, NOLC1, NR1H2, NR3C1, OAS2, ODAD4, OIP5, P2RY13, PAFAH1B3, PAPSS2, PCLAF, PCOLCE2, PDE8A, PDIK1L, PEG3, PHKB, PIGG, PLEK, PLOD1, POPDC3, PPP1CA, PPP1R15B, PRC1, PRIM1, PROK2, PRR11, PTK2, PTPRCAP, RABGGTA, RALGPS2, RANBP1, RAP2C, RBM10, RC3H1, RETN, RFX7, RHD, RHNO1, RHOG, RIOK1, RNASE6, RNF175, ROBO3, RPA3, RPL11, RPL14, RPL28, SAMD13, SCAND1, SCCPDH, SCNN1D, SELPLG, SERPINA1, SERPINA10, SERPING1, SGMS1, SGPP2, SHLD2, SHPRH, SKIDA1, SLAMF1, SLAMF7, SLC16A5, SLC33A1, SLC35D3, SLC36A1, SLC4A2, SLC4A7, SLC4A8, SLC67A1, SLCO4C1, SMARCA5, SNAP47, SNX20, SOCS3, SP140, SP3, SPARC, SPP1, SSPN, ST3GAL6, STAT5A, STOM, STON1, TAGLN, TBC1D10B, TCF12, TCF4, TINAG, TLR6, TMED6, TMEM106C, TMEM205, TMEM45B, TMPRSS2, TRIM49, TRIP4, TXLNB, TYMS, U2AF1L4, UBE2E2, VAMP1, VIL1, WDR74, WDR90, WEE1, WFDC1, WSB1, YEATS4, ZBTB17, ZBTB5, ZNF205, ZNF83, ZPBP, ZWINT

Column: mmc4.xlsx-Module_gene_list-V17
Genes (273): A2M, ABCA1, ABR, ACBD5, ADAM28, ADAMTS20, AKAP19, ALDH18A1, ALOX15, AMOT, AMY2B, AP1S1, APOL2, ARID4B, ASB8, ATG3, ATP2B1, ATP5F1D, ATP6V0E2, BACH2, BAZ1A, BCL7C, BEST3, BICD1, BPGM, BRF2, CADM2, CALCRL, CALML4, CAV1, CBX4, CCDC24, CCL19, CCL20, CCR9, CD19, CD1B, CD27, CD3E, CD3G, CD79A, CDC27, CDH2, CENPF, CENPM, CHKA, CKMT1A, CLDN4, CLDN9, CLDND2, COL24A1, COL5A1, COPRS, COX6C, CPVL, CRYZL1, CSTF3, CTSC, CXCL12, CXCL16, CXCL8, CXCR2, CYBB, CYP4F3, CYTIP, DAB2, DCC, DDB2, DDC, DGAT1, DHCR24, DLC1, DNAJB4, DNAJC15, ECT2, EFEMP1, EID2, ELL2, EMC1, EMC8, ENG, ENKUR, ERMAP, ESRRA, F5, FABP4, FAH, FAM110B, FANCL, FCRL3, FHL1, FKBP5, FPR2, FTH1, GABARAPL1, GAGE12I, GIMAP5, GMEB1, GOLGA5, GOPC, GP6, GP9, GPR137B, GTF2H1, GTF3A, GYPE, H2BC15, H6PD, HBS1L, HERC5, HGS, IFNA14, IFNG, IFT57, IL12RB1, IL15RA, IL1R2, IL2RB, IL2RG, ITGA2, JAG1, KANSL2, KCNH1, KEAP1, KIF14, KIR2DS2, KLF6, LAIR1, LBH, LEPR, LPAR5, LY6G5C, MACF1, MAFB, MAP2K2, MARCKS, MARK3, MAST4, MAT2B, MB21D2, MGST2, MIS18A, MND1, MORC4, MORF4L1, MPPE1, MSX1, MT1A, MTA1, MTFR2, MUC3B, NAP1L5, NBEAL2, NCBP3, NCOR2, NFATC2IP, NID2, NISCH, NLRC5, NMRK1, NOS1AP, NR1H4, NRBP1, NRIP1, NSRP1, NSUN2, NSUN4, NUAK2, NUCB1, NUP205, OCRL, OLFML2B, OR7D2, OSMR, P2RY14, PCNP, PDCD1LG2, PDE5A, PDGFC, PDZK1, PECR, PHTF2, PLK3, PNPLA6, PRADC1, PRPF38A, PRSS23, PTP4A1, PTPRCAP, RAB6B, RANBP1, RGL1, RGL4, RGS10, RGS16, RIMS3, RMDN1, RNASEH2A, RNF144B, RNF186, RORA, RPP25, RPS17, RPS3A, RSAD2, S100A12, SACM1L, SAYSD1, SCAP, SDSL, SEC24D, SF3B6, SGO2, SHLD1, SLA, SLC12A2, SLC17A3, SLC24A4, SLC25A21, SLC25A26, SLC25A31, SLC35A2, SMAD2, SMG9, SMIM3, SNAPIN, SPSB2, SRP9, SSR2, STARD13, STK24, STMN1, STX7, STXBP3, SUCO, SULF2, SURF6, SUV39H1, TAF9, TAGLN2, TBC1D9, TCF4, TCL1A, TGM2, TIMM44, TINF2, TLR10, TLR7, TMEM127, TMEM45B, TMEM71, TMT1B, TNFSF13B, TNIP2, TRIM6, TRPC1, TSC22D3, TTK, TUBB3, UBE3B, VSTM1, WDR24, WEE1, WNT11, ZC3H12A, ZDHHC14, ZFP91, ZNF426, ZNF559, ZNF569, ZNF664, ZPBP, ZWINT

Column: mmc4.xlsx-Module_gene_list-V18
Genes (253): AARSD1, ABCA8, ABI1, ABTB3, ADAMTSL2, AGER, ANAPC7, ANK1, AP1S1, ARMC6, ARPC4, ATP5MC2, ATP5PF, ATP5PO, B3GLCT, B3GNT2, BEX1, BRD7, BRICD5, BTBD3, BTLA, BUB1, C1GALT1C1, C1orf162, CALD1, CAMK1G, CAPG, CBR4, CCDC15, CCDC69, CCL20, CCL3, CCNT2, CCS, CD24, CD300A, CD79B, CD80, CD86, CDC26, CDC34, CDC6, CDK14, CENPE, CENPK, CENPU, CEP72, CES1, CFTR, CHEK1, CKMT1B, CLDN7, CLSPN, CNTNAP3, COBLL1, COL4A2, COL4A4, COMP, COX7A2L, CPNE8, CPSF3, CRIM1, CSE1L, CUEDC2, CXCL1, DDX17, DDX60, DGKE, DOK3, DPH5, DSCC1, E2F4, EHBP1, EIF2S1, ELOVL4, EOMES, ESPL1, FAM135A, FAR1, FBXO38, FCRLA, FLCN, FLT3LG, FYB1, G6PD, GDF15, GGH, GIPC2, GNB2, GNG2, GOLGA4, GPR155, GPR183, GSTT1, GTPBP2, GTSF1L, GZMK, H2AX, H2BC11, HES4, HLA-DRB4, HLX, HNF4A, HNRNPA1, HNRNPUL2, HOXC13, IFNG, IGF2BP3, IGL, IKZF1, IL18R1, IL1B, IRAK3, ITGB4, KIF2C, KIR2DS3, KLRK1, KMT2C, KMT5B, LAMA4, LAPTM4B, LDB2, LIG1, LILRA5, LOC400499, LRIF1, MARF1, MCM3, MOSMO, MOV10, MRPL2, MSANTD4, MST1, MTHFD2L, NAA25, NAGLU, NCOR2, NECTIN3, NFAM1, NFE2, NID1, NINJ1, NME6, NMNAT3, NOC2L, NR1D2, NR1H2, NT5C2, NUF2, OR2H1, ORM2, PAK1IP1, PAN2, PANK3, PAQR6, PARVB, PBLD, PCBD2, PCDHA3, PCK2, PCNA, PCSK6, PDCD4, PDE7A, PDIA5, PFN1, PITPNM1, PLAG1, POU2F2, PPP1R9B, PRKCE, PRR15L, PSAP, PSEN2, PSMA1, PSMD10, PTPRA, RAB27A, RAB32, RAB43, RABGAP1L, RAD50, RAD51, RASGRP4, RBFOX1, REEP4, REPS2, RESF1, RFC5, RGMA, RICTOR, RMC1, RNPEPL1, RTKN2, RUMY1, S100A12, SCD, SELL, SFTPA2, SIGLEC16, SIX5, SLC12A1, SLC15A3, SLC27A2, SLC2A8, SLC35A1, SLC40A1, SLC49A3, SLC6A12, SLC8A1, SLX4, SP140, STAB1, STAP1, STAU1, STXBP2, SUPT3H, SVIL, SYCP1, SYK, TASP1, TBC1D10A, TBCA, TCN2, TLR6, TLR8, TM7SF3, TMEM218, TMEM267, TMX1, TPX2, TRD, TREML1, TTC32, TXNDC15, UBB, UBE2J2, UBE2M, UGT8, UHRF1, UNC119, UTY, VMA12, WDR46, WEE1, XPNPEP2, ZBTB11, ZNF160, ZNF3, ZNF415, ZNF589, ZNF655, ZNRF2

Column: mmc4.xlsx-Module_gene_list-V19
Genes (230): ABCB4, ABCG2, ABHD16A, ACADM, ACKR5, ADAM28, ALOX5, ARAP1, ASF1B, ASGR1, ASMTL, ATF2, ATP13A2, ATP5PF, BICDL1, BRD2, C9orf152, CARD9, CCDC28A, CCL8, CD36, CD3E, CD40, CD86, CD9, CDC14A, CDC40, CDCA3, CDHR5, CDIPT, CELF1, CENPI, CEPT1, CETP, CHMP4C, CLEC4D, CLK4, CNIH1, CNPY2, COL16A1, COL4A1, COL5A2, COX10, CPPED1, CREBL2, CRISP3, CRYZL1, CSF3R, CXCL10, CXCL3, CXCL5, CXCR3, DBF4, DDX59, DENND1A, DHCR24, DHPS, DLG4, DLGAP4, DNAAF5, DNAJC18, DUSP1, DYNLL1, DYNLT5, EFEMP2, EID2B, ELF1, EPHB4, EPS8L3, FAXDC2, FBN1, FBN2, FCRL5, FEM1B, FERMT1, FGD2, FIBP, GBA3, GINS4, GLDN, GMPR2, GNAI2, GNPAT, GP5, GPR137B, GPSM3, GUCY1B1, HBG1, HDC, HIBADH, HILPDA, HLA-DQB1, HRH4, HSPB3, IFI27L1, IMPG2, INSIG1, IRAK3, IRF8, ITGAM, ITGB3, ITIH2, JAK1, JAK3, KCNH2, KCNK3, KCNN4, KDM3B, KIF1B, KIR2DL3, KIR3DL2, KLHL14, LMNA, MBD2, MCM7, MED9, MGST1, MKKS, MST1, MYL11, NCBP1, NDST3, NEK2, NFKB2, NR3C2, NUF2, NUMA1, NXT2, OTOF, OXR1, P2RY13, PBX1, PCBD1, PCNA, PDGFA, PDGFC, PDSS1, PHACTR1, PIR, PLCB1, PLCL1, PLD3, PLEK, POLR1H, POLR3A, PPP1CA, PPP2CB, PPP4R3A, PRKRA, PSD3, PTCRA, PTGER2, RAB8A, RAMAC, RANBP1, RBBP6, RBM17, RELA, RNF157, RPA3, RPL10A, RPS18, RSRC2, RTL8C, RUMY2, SDC1, SEH1L, SERPINI1, SF3B3, SGSM2, SH2D3C, SLA2, SLAMF7, SLC12A9, SLC16A3, SLC1A3, SLC25A12, SLC25A28, SLC26A6, SLC27A2, SLC2A4RG, SMC1A, SMYD2, SPAG5, SPIB, SPIRE1, SPRY2, ST3GAL6, SUCLG1, SULF2, SYT15, TAL1, TBKBP1, TCN1, TCTA, TLR2, TMEM18, TMEM258, TMEM263, TMEM70, TMPRSS2, TNS4, TPTE, TRAT1, TRHDE, TRMT11, TRPM4, TSC1, UBA3, UBA5, UBE2C, UBE2H, UBN1, UBR7, UBXN7, UCK2, VAMP4, VNN2, XCL2, YIF1B, YOD1, YPEL1, ZBTB11, ZC3HAV1, ZMAT1, ZMYM1, ZNF416, ZNF548, ZNF707, ZNF93

Column: mmc4.xlsx-Module_gene_list-V20
Genes (229): ABCC10, ACACB, ACTN1, ACTN4, AHR, ANG, AP5M1, APBB1IP, APOL1, ARB2A, ARL17A, ARMCX2, ASB13, ASMTL, ASPM, ATG16L2, ATG4C, ATP5F1D, ATRIP, AXL, BCL11A, BLNK, BTAF1, BUB1, BUB3, BUD13, C4BPA, C9orf72, CAMK4, CBS, CCDC124, CCL13, CCNB1, CCR1, CD19, CD302, CD7, CD96, CDC6, CDH5, CDS2, CEACAM1, CENPH, CENPK, CEP19, CFD, CIAO2B, CLEC3B, CLIP2, CLK2, CMKLR1, COA4, COASY, COL4A1, COL5A2, CST3, CSTA, CWC25, CXCR1, CYP2S1, DMAC1, DNAL4, DRD4, DTWD2, DUS3L, DYNLRB1, ELOVL4, EVI5, FAABTP, FASTK, FASTKD1, FBXL12, FBXO5, FCER1G, FCGR2A, FCGR2B, FCRL1, FGL2, FRY, FZD3, FZD6, GAS2L1, GCNT2, GDAP2, GIMAP2, GP1BB, GPA33, GPS1, GSTM1, GYPE, HELZ2, HEPH, HLA-DOB, HNRNPL, HSH2D, HTRA2, IFNA10, IFNG, IGFBP3, IGH, IL12RB1, IL1R1, IL1R2, IL27RA, IL3RA, INTS11, IPO4, IQSEC1, IRF7, ITGB3, ITGB5, JUP, KCNH2, KCNN3, KCTD16, KIAA0930, KIR2DS1, KLRF1, LAMC1, LAPTM5, LEF1, LMNB1, LONRF3, LRRC15, LYRM4, MAP2K2, MAP7D3, MAPK8IP3, MCM6, MED13L, MELK, MFSD12, MICU2, MIEF1, MRFAP1L1, MRPS21, MSC, MSI2, MTMR12, MYBL2, MYD88, NDC1, NFIC, NIBAN3, NLGN1, NRGN, NUP37, OLR1, PABPC3, PARD6A, PBXIP1, PCDHB4, PCLAF, PDE4B, PDS5B, PDZK1, PIM1, PLK4, POLE2, POMGNT1, POTEM, PPIF, PPP1R11, PPP1R14D, PPP4R1, PPP4R3A, PRG2, PRMT1, PSAP, PTPN7, RALGPS2, RBFA, RBM47, RBMX, RNF128, RNF182, RNGTT, RPS3A, RPS6KB2, RUMY3, SCN9A, SCRG1, SEC22C, SEC31B, SEC61A2, SEMA6A, SERPINA3, SETD3, SFXN5, SGPP2, SGTA, SHOX2, SKA1, SLA2, SLC10A7, SLC15A3, SPHK1, SPSB1, SRP9, SUDS3, SUPT3H, TAF10, TAL1, TAMM41, TBC1D3, TCAIM, TCEA2, TCEANC2, TGFB1I1, TGFBI, TNFAIP8, TOR3A, TP53INP2, TWF1, TYROBP, UBASH3B, UBXN4, UBXN6, WDR54, WEE1, XCL1, ZBTB2, ZFAND3, ZMIZ2, ZNF367, ZNF446, ZNF468, ZNF583, ZNF701

Column: mmc4.xlsx-Module_gene_list-V21
Genes (213): A1CF, ABCB4, ABHD2, ACAD8, ACBD6, ADAP2, ADGRG5, AMMECR1L, ANAPC11, ANKRD30B, ANXA5, APBA3, APOL4, ARHGAP32, ARHGAP6, ARL6IP6, ASAH1, ATG13, AZU1, BAD, BBS1, BCKDHB, BCL2, BDP1, BNIP3L, BPTF, C1QB, CASP8, CD151, CD27, CDC25C, CDK6, CELSR1, CENPA, CENPF, CEP290, CHEK2, CKAP5, CKS2, CMTM7, CNN3, COL4A2, COL5A1, CRACR2B, CTDSP1, CTR9, CTSH, CXCL5, CXCL8, CYB5R1, DAPK3, DCLRE1A, DEPDC5, DERL3, DMRTB1, DOK2, DPP4, DVL3, EIF2B1, EIF4H, EMD, ENG, EPN1, EPS15, ERGIC1, EYA2, FAM114A2, FAM20B, FANCB, FBLN2, FCGR2B, FCRL2, FCRLA, FGFBP2, FGR, FIGNL1, FLVCR2, FN1, FPR2, GATD3, GCN1, GINS1, GLYR1, HAUS8, HCAR3, HHEX, HMGA1, HMOX1, HPS5, HSDL2, HSPA1A, IFI27, IFITM3, IL1R1, IPO5, ITGAL, ITGAM, ITGB1BP1, ITK, ITPK1, JPH2, KCTD12, KIF4A, KIR2DL1, KRT10, KRTCAP2, LACTB, LAMP2, LGALS4, LINS1, LRRC75A, LRRN1, LRRN3, LY6G6F, MAPRE3, MCEMP1, MCM2, MCM5, MKLN1, MKRN2, MRPL52, MSC, NDUFA7, NDUFB11, NDUFS1, NFE2, NIPA2, NRROS, NSF, NSMCE3, NTRK2, OSBPL10, OSBPL1A, PAIP1, PARP8, PAXBP1, PDE6H, PEX7, PFN1, PIGC, PIP5K1B, PNPLA6, PRMT6, PSMD1, PTPN11, PVRIG, RAB11FIP2, RAD51, RAI1, RALGAPA1, RALGPS1, RBBP8, REM2, RNF7, RNLS, RORA, RPS3, RUMY4, SAMSN1, SARNP, SASH1, SETD6, SFRP1, SH3BGRL, SHMT1, SIGLEC9, SKA3, SLC38A11, SLC43A1, SLC66A3, SLCO4C1, SLITRK6, SMPD2, SNX10, SPIN4, SPTLC2, SREK1, STK40, STX16, SYN2, TAF5, TLR6, TM9SF1, TMEFF2, TMEM158, TMEM63B, TNC, TPX2, TRAT1, TRIM39, TRIM7, TRPV2, TSC2, TSGA10, TUBB6, TXNRD2, UBLCP1, UTS2, VIL1, VPREB1, VPS72, YY1, ZBP1, ZBTB21, ZMAT1, ZNF254, ZNF280B, ZNF367, ZNF444, ZNF576, ZNF609, ZNF75D, ZNF91

Column: mmc4.xlsx-Module_gene_list-V22
Genes (197): ACOT2, ACTN4, ADAM15, ADM, AKAP11, ALG11, ANKH, ANKRD20A1, ARFIP1, ARHGAP30, ATL2, ATP8B4, BBLN, BCL3, BLNK, BLTP2, C1orf21, CAMK2D, CAMP, CAPZA2, CASK, CCL2, CCNC, CCND2, CD24, CD247, CDT1, CENPE, CENPW, CFD, CHEK1, CHI3L2, CHMP4B, CHRAC1, CHST15, CLDN5, CLEC2D, CNOT1, COL4A1, COL4A2, COL5A1, COPG1, COQ8A, CPNE5, CRTAM, CTNNBIP1, CXCL10, CXCL6, DAPK1, DDIAS, DHRS1, DNAJA4, DNAJC1, DNAJC19, DOCK7, DUSP6, DYSF, EAPP, ENTPD7, ENTREP3, EOMES, ERCC5, ERGIC1, EXD2, FANCE, FANCI, FCGR2B, FHL2, FLNA, FURIN, GBP2, GDF11, GDPD5, GMDS, GPR82, GSPT1, GSPT2, GSS, GYPC, H1-6, H3C10, H4C4, HLA-DPB1, HMGB3, HSPA8, HUWE1, IFNGR1, ITGAL, ITGAM, KLRC3, KRT23, KRTAP10-11, KRTAP5-1, L3MBTL2, LAMA4, LILRB2, LRRC19, LSM7, LUC7L, LY86, MAGED2, MAL, MAP2K7, MCM4, MCM6, MOB3A, MRPL45, MRPS2, NAPEPLD, NAV1, NDUFS2, NIFK, NLGN4Y, NOD2, NOG, NR4A3, NSMAF, OLIG2, PAK2, PANX2, PCDH9, PDCL, PIGN, PIP5K1B, PKNOX1, PKP4, PLA2G7, PLEKHA2, PLP1, POC1B, POLR2L, POP4, POSTN, PROS1, PRRT3, PSAT1, PTGFRN, PTPN6, PTPRC, PWP2, RAD50, RBM34, ROCK1, RPL6, RPS15, SAMD3, SCAPER, SCO1, SELENOS, SFRP2, SIGLEC10, SIGLEC9, SLC22A4, SLC41A3, SLC6A13, SLC6A16, SLC6A4, SLC7A6OS, SMIM14, SPACA9, SPDL1, SPTLC1, STARD5, TADA2A, TAF7, TGFBR2, THEMIS, TLR2, TMEM140, TMEM88, TMT1A, TNFAIP1, TRAM2, TSG101, TUBA8, TUT7, TYSND1, UBE2R2, UGT2B17, ULK3, UPF1, UTP18, VPREB3, VPS13B, VPS35, VPS50, WARS1, WDR70, XRN2, YARS1, ZFYVE16, ZHX3, ZMYM3, ZNF358, ZNF518A, ZNF549, ZNRF1

Column: mmc4.xlsx-Module_gene_list-V23
Genes (198): ACTN1, ADK, ADNP, ADRA2C, AIF1, AK3, ALG14, ANKEF1, ANKRD44, ANKS3, AOC3, ARHGAP31, ARID4B, ARL5B, ARRB2, ATG2B, ATP10D, BRD10, CAPNS1, CAPNS2, CAPZB, CASZ1, CCDC137, CCL15, CCL18, CCNL1, CCP110, CCR2, CD151, CD163, CD22, CD3E, CDK2AP1, CDV3, CEACAM5, CHMP7, CHN1, CLYBL, CMPK1, COCH, COL4A1, COL5A1, CREG1, CSRNP1, CTBP1, CTSW, CWF19L1, DEXI, DHX9, DNAJC3, DSCC1, E4F1, EIF1AY, ELMO3, EMILIN1, ENG, ENO2, ENPP2, ENTPD1, EOMES, EPSTI1, EVA1C, EYS, FA2H, FAM107A, FAR2, FCAR, FCRL1, FHIP2B, FRMPD3, FTSJ3, FZD1, GALNT12, GRWD1, GUCA1C, GZMA, HACD4, HCAR3, HDAC9, HECW2, HGS, HLA-B, HMBS, HNF4G, HPD, IFI27L2, IFT38, IGH, IL1R1, INO80E, INTS14, IRAK3, ITGAV, KCTD3, KIAA1671, KIF18A, KIFC1, KLF11, KLF4, LAP3, LILRB1, MAD2L1, MAPRE3, MAX, MCM3, MCM4, MEFV, METTL16, MINAR1, MPZ, MRPL30, MYO1F, NAPRT, NEIL1, NEIL2, NIPBL, NKRF, NLK, NNT, NOAZFP, NRBP1, NUSAP1, OPN3, ORMDL3, OSGIN2, OXSM, PAQR8, PCDHA3, PCDHB16, PCNA, PDCD1LG2, PDCD2, PHKG2, PKMYT1, PLAG1, POLDIP3, POLE4, PPM1A, PRKACB, PRKCQ, PRRG4, PRTFDC1, PRXL2C, PSMF1, PTCH1, PVRIG, QRICH1, RAB11B, RBP5, RETREG1, RFC3, RHAG, RHOBTB3, RNF6, SCARB2, SCD, SETD9, SF3B4, SGO1, SHCBP1, SIRT5, SLC15A4, SLC25A22, SLC2A6, SLCO3A1, SMARCC2, SPAG5, SPCS1, STK35, TAS2R10, TBC1D14, TBC1D20, TCL1A, TEX30, TF, TFAP2A, TGFB1I1, TGFBR3, TIAM2, TLR2, TMCO4, TMEM97, TRIB2, TRIM5, TRMT112, TRPS1, TSPAN9, TSPO2, UBA6, UBE2B, UBL3, USP13, VASP, VCPIP1, WAPL, ZDHHC13, ZNF248, ZNF687

Column: mmc4.xlsx-Module_gene_list-V24
Genes (188): ACSL3, ADCY9, AGMAT, AK4, AKAP1, AMACR, AMIGO3, AMY1C, ANKRD13A, ANKRD22, ANTKMT, AP2B1, APOBEC3B, ARL4A, ASTN1, ATP2A3, BAGE, BANK1, BCL11B, BLCAP, BSPRY, BZW1, C5AR2, CAPN6, CBFA2T2, CCL19, CCNY, CCT4, CD300LB, CD3D, CD3E, CD93, CD99L2, CDKN2C, CDR2, CELSR1, CENPA, CHI3L2, CLDN3, CLEC11A, CLEC7A, CLU, COG5, CORO1B, CRIP2, CST7, CTSC, CXCR4, CYFIP1, CYRIB, DIS3L, DNAH1, DNAJB5, DOP1A, DTNBP1, DUSP16, DYSF, EARS2, EHD3, ERI1, EXOC5, FABP5, FADD, FBN1, FCER1A, FCER2, FGD4, FNDC3B, FOXO4, FTL, FZD5, GBP5, GIMAP8, GNB5, GOSR2, GPBP1, GRAP2, GZMH, H2AX, HAT1, HAUS2, HCK, HDAC6, HGF, HLA-DMA, HNF4A, HSD17B11, HSPA4, HTR3B, IGF1R, IGL, IPO7, ITGA1, ITK, ITM2A, KEL, KIF11, KITLG, KLF1, KLRC3, LARP1B, LITAF, LRRC45, LYN, MACIR, MARCKSL1, MCM2, MCTP2, MED27, MET, MMP23B, MSANTD2, MTDH, MXRA8, NCAM1, NCAPG, NR1I2, NR2C2AP, NUDT22, NUMB, NUSAP1, OMD, PDGFC, PGM5, PIK3C2A, PLAAT1, PNOC, PPBP, PPP1R35, PPP6R3, PTGER2, PTGS2, PYGL, RASA1, RCVRN, RHBDF2, RNF150, RORC, RPL36AL, RPS14, SCAMP1, SECTM1, SERPING1, SGO1, SLC23A3, SLC25A26, SLC6A6, SLC9A9, SNAI2, SP1, SRP72, SSBP1, STK38L, SYS1, TAB3, TAF5L, TARP, TLCD4, TLR1, TLR4, TMED1, TMEM14A, TMEM256, TNRC6A, TOB2, TOMM22, TRHDE, TRIM41, TRIM68, TULP4, TWF2, TYROBP, UBAP1, UGT2B7, UTP4, VCAM1, VIRMA, WHAMM, WWP2, XCL2, YPEL2, ZAP70, ZNF260, ZNF436, ZNF513, ZNF616, ZNF679, ZXDB

Column: mmc4.xlsx-Module_gene_list-V25
Genes (179): ACADVL, ACMSD, ADAMTS3, ADM, ALDOC, ALG2, ARHGAP10, ARPC2, ATIC, B3GAT1, BAIAP3, BCAM, BTLA, C14orf93, C1orf216, CANT1, CCL18, CCNG2, CD200R1, CD24, CD36, CD69, CD82, CDC14A, CDH1, CDHR5, CDK1, CDKN2A, CKAP2, CLDN4, CLEC2D, CLEC4A, CLEC5A, CLN8, CNOT9, COL14A1, COL1A2, COL5A2, COMMD6, CST3, CTDNEP1, CXCL12, CXCL9, DCUN1D3, DDX3Y, DEPDC1B, DHX30, DIP2A, DPYSL4, DUSP11, DYNC2LI1, ELP5, EME2, ENPP5, EPB41, EPDR1, FBXW7, FCMR, FGD4, FOXA3, FPR2, FRMD4A, FRMD4B, FZD5, GALC, GFOD1, GMNN, GPR171, GRAMD1C, GRK6, HAGH, HHEX, HNRNPU, HOXC10, IL1RAP, IL21R, INKA2, JHY, KATNBL1, KCNE3, KDM1B, KIAA1191, KIF23, KLRG1, LCK, LDHB, LPIN1, LTA4H, LTC4S, LYG1, LYPLAL1, MAB21L3, MCM8, METTL22, MICAL2, MLKL, MRPS23, MRPS25, MRPS9, MS4A1, MSH2, MUSTN1, MYD88, MYO18A, NACC2, NCAPD2, NCBP2, NDUFAF1, NPL, PACSIN2, PARP9, PCNT, PDCD6, PEX16, PHC1, PPFIA1, PPP1CB, PPP1R7, PRIM2, PRKD3, PRR7, PSMG1, PXMP4, PYGL, RGS14, RILP, ROCK1, RPL22L1, RPP25L, RRP8, RSL24D1, SAE1, SC5D, SENP5, SGO2, SIGLEC7, SIRT7, SIT1, SKIL, SLC43A2, SLCO4A1, SNRPD1, SPATS2, SPINT2, SSH3, STIL, SUSD4, TAX1BP3, TBC1D2B, TDG, TFEB, TLCD4, TLR4, TMED10, TMEM140, TMEM168, TMF1, TMPO, TNC, TNFSF10, TNNC2, TOPBP1, TRAF2, TRIM32, TRIP13, TSPAN2, TXNIP, UBASH3A, UBE2T, UNG, USP49, VNN2, WLS, WNK1, XCL1, YPEL5, ZAP70, ZNF181, ZNF525

Column: mmc4.xlsx-Module_gene_list-V26
Genes (176): A1CF, ABCC1, ACOX3, ACSL5, ADAR, ADPGK, ALDH2, ANKHD1-EIF4EBP3, ARHGEF2, ARSD, BCL2L15, BEST1, BLOC1S6, BRI3, BUB1, C19orf53, C1QA, C2CD2, CCNF, CD14, CD22, CD3G, CENATAC, CERS5, CHCHD5, CHD6, CISD1, CLDND1, COL1A1, CPNE2, CSAD, CSDE1, CTC1, CTSL, CUL4A, CXCL8, DCAF4, DECR1, DNM3, DSTYK, ECHDC3, ELL3, ELOB, EMP3, ENG, ETS1, FCRL5, FEN1, FGFBP2, FGR, FLT3, FPR1, FYN, G0S2, GAR1, GBP1, GIMAP4, GINS2, GPX2, GRM5, GTF2H1, GTF3C1, GYPA, GYPC, HAL, HAT1, HK3, HSDL1, IGH, IL18R1, IL1R2, INS-IGF2, KIT, KLRC1, KNL1, KRT20, LAMP3, LIAS, LIMK2, LRP11, LRP12, LYN, MAGEH1, MAL, MBNL2, MBNL3, MBOAT1, MCM7, MME, MTM1, NCAPD3, NCOR2, NFATC2IP, NFKBIE, NFYB, NLRC3, NOL9, NR2C2, NRP2, ONECUT2, OPLAH, ORMDL2, OSBPL7, P2RY10, PARPBP, PCSK9, PKN1, PLCG1, PNOC, POSTN, PRAM1, PSMG3, QPCT, RAB12, RAD51, RECQL, RFFL, RHOC, RHOT1, RMI1, RPA3, RSAD2, RSPH9, SEC31A, SELENOO, SF3A1, SF3A3, SHANK3, SHCBP1, SHISA4, SIRPA, SLC10A3, SLC1A2, SLC20A2, SLC25A10, SLC2A1, SLC39A14, SLC3A1, SLC49A4, SLITRK4, SMARCD3, SNAI2, SOX13, SPIB, TAF1B, TARS2, TBXAS1, TCEAL4, TCEAL8, TFB1M, THOC6, TIA1, TLR5, TMEM116, TMEM132C, TMEM50B, TMLHE, TNFRSF10B, TNFRSF25, TRA, TREM1, TTC4, TTK, TUBA4A, UBE2L3, WASHC2C, WTAP, XPA, ZBTB14, ZBTB41, ZEB1, ZFP1, ZNF384, ZNF385D, ZNF761, ZNF786

Column: mmc4.xlsx-Module_gene_list-V27
Genes (172): ACADM, ACSM3, ACTN1, ADGRE1, AKIRIN1, ALOX5, AMER1, ANKRD36B, ANP32A, APOOL, ARFGAP2, ARL1, ATP5PB, BCL3, BLM, BRCA1, BTN3A1, C16orf54, CBR1, CBX7, CCN2, CD163, CD33, CD3G, CD9, CDC23, CDC45, CDCA4, CEACAM3, CEACAM4, CHEK1, CLDN7, CLTRN, COL5A1, COL6A1, COPS2, COX19, CSNK1G1, CXCL11, CXCL12, DENND5B, DERA, DHCR7, DHPS, DMXL2, DNAAF19, DOHH, DPP4, DUT, EEF1AKMT3, EPHA4, ERCC1, ERH, EXT1, FBXO6, FCAR, FGR, FLACC1, FOXO3, FPR1, FRAT2, FUT3, FZD5, GAMT, GATA3, GCC1, GHR, GLCE, GLE1, GLS, GPR146, GRB10, GSDMB, H2BC12, HAVCR2, HMGCR, HTRA2, IGFBP7, IGSF6, IRS2, ITPA, IWS1, KALRN, KCNG1, KCNJ15, KIF23, LAX1, LIG4, LIN52, LRIG1, MAPKAPK3, MARCKS, MFSD12, MMACHC, MMD, MPZL3, MYG1, NCALD, NCAPH, NCKAP1L, NCR1, NIP7, NPTN, NR1I2, NRDE2, NSUN6, OCIAD2, OR8U9, OSBPL2, PABIR2, PAWR, PCDH20, PCF11, PEX14, PHF13, PHLDB1, POLDIP2, POLR1B, PPHLN1, PRKCH, PRRG4, PSEN2, PSMD11, PSMD13, PSMD3, PTPRM, PXYLP1, QSOX2, RBL1, RIOX1, RIOX2, RNF19A, RPA2, RTP4, RUNX3, SCML1, SCML4, SETDB1, SH3BP2, SLC29A3, SLC71A2, SMC2, SREBF1, ST3GAL6, STX5, SUGP1, TAF9B, TARP, TBC1D23, TCF4, TCIRG1, TIGD7, TIMELESS, TK2, TLR5, TNFRSF13B, TPPP3, TRAF5, TREM1, TSLIG3A, TSPAN13, TUSC2, UHRF1, UQCRFS1, USP48, USP51, VRK3, WDR33, ZAP70, ZCWPW1, ZFP30, ZWILCH

Column: mmc4.xlsx-Module_gene_list-V28
Genes (165): ABCC5, ACAT1, ACTR1B, ADAMTS12, ADARB1, ANK3, ANKRD50, ANO7, ARHGEF12, BMP2, BRD4, C17orf58, CAMK2D, CARS2, CCNT1, CCNYL1, CCR10, CD14, CD180, CD2AP, CD3D, CD86, CDC20, CDC37, CDH5, CDK2, CENPF, CENPM, CHMP3, CHRNE, CLIC3, CLSTN3, COL4A2, COL6A3, COMMD7, COX15, CRISPLD2, CSF1R, CSF2RA, CSNK1A1, CXADR, DACT1, DIAPH2, DLAT, DLL1, DNAJC10, DSE, DTD1, DYSF, E2F7, EAF2, EBF1, EIF2B4, EPHB1, ERCC3, ESPL1, EWSR1, F5, FAAP20, FAM53C, FBXL16, FCAR, FCGR2C, GCAT, GIMAP6, GON4L, GOT1, GRIN3A, HDLBP, HECTD3, HLA-DOA, HSPA6, ID3, IFT74, IKZF4, IL13RA1, IL18, IL1RN, IL7R, INTS7, ITGA4, KCTD7, KIF20A, KLF4, KLHL14, KMT2E, LARS1, LARS2, LGALS8, LMTK1, LRRC37B, LRRC4, LUZP1, LY9, MALSU1, MAU2, MEP1A, MGAM, MRE11, MVB12B, MYLK, NAALADL1, NCAPG, NDST2, NRBP2, NREP, NSMF, NUF2, NXF1, OGFRL1, PARP10, PICALM, PKM, PLRG1, PLS1, PPAN, PPP1R3D, PPP2CB, PPP2R2D, PRCC, PRDX1, PTPRK, RANBP3, RBL2, RBM23, RHOT2, RNF128, RPS16, RTF1, RUFY1, S1PR5, SAMD3, SDHAF4, SHKBP1, SIRPG, SLAMF7, SLC17A1, SLC25A37, SLC6A8, SMARCA2, SNX16, SPAG9, SULT1A1, TACC3, TACO1, TCN1, TENM1, TLR8, TNFRSF21, TNFSF12, TNRC6C, TRIM61, TSPAN33, TTPAL, UPB1, VCAN, VCP, WDR26, WDR35, WDR48, YBX3, YY1AP1, ZNF286A, ZNF302, ZYX

Column: mmc4.xlsx-Module_gene_list-V29
Genes (156): AARS1, ADAM2, ANKRD17, APH1A, AQP9, ARF4, ARHGAP33, ARSB, ASIC1, ATAD2, ATP7B, B3GALNT2, BAG1, BANF1, BLK, BMAL1, BMP2K, CARD6, CD14, CD300A, CDC20, CEACAM8, CELF2, CEP95, CLEC12B, CLIC3, COL6A2, CST7, CXCR5, DNAJA1, DTWD1, DUSP23, ECSIT, EDN1, ELOC, ENOSF1, FAM209B, FAM20A, FASLG, FBLN5, FBXO32, FCMR, FFAR2, FN1, FNBP1L, FPR1, G2E3, GBE1, GEMIN5, GIMAP1, GOLGA7, GPA33, GPNMB, GRAP2, H3C8, HACE1, HAGHL, HDGFL3, HNRNPM, HSF2, IFT38, IL18, IL18R1, ISLR, KCNJ16, KRTAP21-2, LACTB, LCK, LGALS9, LRRFIP1, MAP3K9, MAPK3, MAPK7, MARCO, MCMBP, MDM4, ME1, MELTF, MMUT, MOB3B, MPEG1, MRPL38, MRPS16, MYCL, NFE2L3, NINJ1, NMD3, NQO1, NUP54, OAZ2, ORC1, PAIP2, PCNP, PHF23, PIK3CD, PNOC, POLE2, PRKCD, PRKCH, PSME1, PSME3, PXDN, RABL2B, RAD17, RAD21, RIOK1, RNASE2, RNASE6, RNH1, SCAF8, SCRT2, SEC14L5, SESN2, SH3YL1, SIGLEC7, SIK1, SIT1, SLC22A16, SLC22A4, SLC41A2, SLC49A4, SLC75A1, SLCO4C1, SOD2, SPCS2, SPIB, SPINK8, SPTA1, STARD8, STEAP3, SUFU, TAF4B, TAF5L, TAS2R13, TCL1A, THRA, TICRR, TIPIN, TMC5, TMEM80, TNFRSF10A, TOP2A, TRAPPC14, TRIM22, TRIM51, TTC13, TUBG1, TUBGCP2, UBQLN1, UQCC1, VEGFB, WDR33, XK, ZBTB9, ZNF222, ZNF831

Column: mmc4.xlsx-Module_gene_list-V30
Genes (157): ABCB9, ABHD12, ADAM15, AGFG2, AHNAK, ALCAM, ANKRD13C, ANPEP, APOBEC3H, APPL2, ARMC8, ATG4A, BCL2A1, BTBD2, C8orf76, CCDC80, CD81, CDC25C, CDC45, CDK1, CENPU, CLEC12A, CNOT10, CNPY3, COL17A1, COL6A3, COX7A2L, CREB5, CRTAP, CTAGE6, CTH, DHX35, DLGAP5, DNAJB14, DNAJB6, DNAJC13, DNAJC24, DPP8, FAM162A, FES, FIS1, FKBP1B, FLRT2, FLYWCH2, FSTL3, FUT5, GBP3, GCSAM, GFM2, GOLIM4, GORAB, GPR157, GRIPAP1, GRN, GUCY2C, GXYLT2, HBB, HERPUD1, HLA-DQB1, HORMAD1, HS2ST1, ICOS, INHBB, JAM2, KCNE5, KIR3DL1, KLF2, KLHDC8A, LAPTM4A, LHPP, LIG3, LTV1, MAX, MCOLN2, MCTP1, MELK, MET, MFSD8, MLLT3, MMP2, MS4A14, MSRB3, MYC, NBN, NCAPG, NIPA1, NIPAL2, NLRC3, NLRX1, OSGIN1, P3H2, PAIP2B, PAWR, PCDH9, PCNX2, PER1, PFKP, PIK3CA, PLD1, POFUT1, POT1, POU4F1, PPRC1, PRDM15, PRKCQ, PRMT2IP, PSMC1, PTBP1, PTPN4, PTPRE, PTPRR, PTS, R3HDM2, RBPMS2, RPS29, RRM2, RUNX2, RWDD4, S100A6, SEC14L1, SERINC3, SHC1, SHQ1, SIAH2, SIN3B, SLAMF1, SLC17A3, SLC24A4, SLC25A23, SLPI, SNAPC2, SNRPD3, SPC24, ST6GALNAC3, STAP1, TBXAS1, THNSL1, TIGD2, TIPE2, TLE3, TLR8, TMEM164, TMUB2, TNS3, TRD, TSEN2, UAP1L1, UBASH3A, UCP3, VCAN, VPS52, YWHAG, ZNF20, ZNF236, ZNF543, ZNF623, ZNRF1

Column: mmc4.xlsx-Module_gene_list-V31
Genes (152): ACAD11, ACHE, ACOT8, ADGRE1, ADGRE3, AHDC1, ALDH9A1, AMZ2, ANO9, ARHGAP1, ARHGAP27, ASCC2, ATP11C, ATP6V0E1, BAG3, BLK, BZW2, C7orf25, CBLB, CCDC198, CCL15, CCT7, CD180, CD28, CD3G, CD83, CDC25A, CENPU, CEP55, CHST14, CIB1, CLEC12A, CLEC6A, CNFN, CSF3R, CTHRC1, CX3CR1, DEDD2, DMRTC1, DOCK8, DPP7, EEF1B2, EIF3A, ERO1A, FAM20C, FCGR2A, FZR1, GLB1, GNA12, GNLY, GPX2, HGD, HSPB1, IFI6, IRAK3, ITGB3BP, ITGB6, KDM4C, KIR2DL5A, KLHDC3, KLHDC4, KYAT1, LACC1, LILRA1, LILRA3, MAT2B, MATR3, MBP, MDN1, MECP2, MEF2C, MIEN1, MITF, MPP7, MXI1, MYO9B, NAGA, NCOA3, NDUFA6, NDUFB7, NEDD8, NPLOC4, NPY1R, NSMCE1, NUP160, OSM, P2RX1, PCSK5, PDLIM5, PFAS, PHYH, PIP4K2C, PLA2G12A, PLBD1, PNPLA2, POGZ, POLE2, PON2, POU2AF1, PPP2R1A, PTGFRN, RAB4A, RACK1, RALGPS2, RASGRP1, RNF144A, RNF214, RPS11, RTF2, RXRA, RXRB, SBK1, SCGB1C1, SDHAF2, SELENOI, SF3B1, SGCE, SHANK3, SIRPB1, SIRPG, SLC16A14, SLC40A1, SLCO3A1, SMC2, SNRPN, SPC25, SPCS3, SPI1, SQLE, SRPX, STK32B, STMN3, TIMM13, TLR7, TMEM119, TMEM184B, TPTE, TRIP11, TRO, TYMP, UBE2E3, UGCG, VNN1, VPS13C, VPS26C, XPO1, ZAP70, ZKSCAN1, ZNF230, ZNF565, ZNF684, ZNRD2

Column: mmc4.xlsx-Module_gene_list-V32
Genes (157): ABHD14B, ACACA, ACTG1, ADCY3, ADGRE2, AK1, ALDH1L2, ANKFY1, ASIC1, AUP1, AUTS2, BEX5, BFAR, C2CD5, CACFD1, CATSPER1, CD19, CD22, CD27, CD274, CD8B, CDKN3, CEP135, CHAC2, CHD3, CHD4, CHD9, CHRNB3, CHRNB4, CKAP2L, CMTM2, COL12A1, COMT, CTBS, CYB5R3, DCTN1, DNAJB11, DPYSL2, DYNC1LI2, E2F5, EBF1, EPB41L4B, EPHX2, EPOR, ERLIN2, FAM78A, FBRS, FCHO1, FES, FLAD1, FOXN2, FYB1, FZD8, GATA3, GJB2, GJC1, GLCE, GLUL, GLYAT, GP5, GRPEL2, HEXIM2, HGH1, HIGD1A, HK3, IGFL3, IGL, IMPDH2, ING4, IP6K2, JADE1, JCHAIN, KCTD10, KIF11, KIFC2, KIR3DL3, KMO, LEPROTL1, LILRA1, LRG1, LST1, LTAP1, LY75, MAP3K20, MAP7, MFGE8, MGP, MGST3, MLKL, MPDU1, MRPL46, MST1, NAIP, NASP, NFKB1, NRIP3, NSUN7, OAZ1, OGFR, OR56B1, PAG1, PIP4K2B, POLR2M, PPIL2, PRKAR2B, PRKCH, PRMT5, PROS1, PTPN2, PTPN22, PTPRE, RAB30, RAD51, RERE, RPS6KA3, RPS6KC1, RTKN, RUSC1, RUSF1, SAMD1, SAMD9, SERP1, SETX, SH2D2A, SIRPA, SLC17A9, SLC25A39, SLC36A1, SMAD4, SMAP1, SPC24, ST7, STEAP4, SYNGR1, SYNM, TFG, TGIF1, TGM2, THEM6, TLR4, TLR7, TMEM100, TMEM120A, TMEM41B, TPD52L2, TPRA1, TUBA1B, UBE2D3, ULK2, USF3, VGLL4, WIPF1, WNT10A, ZBTB11, ZC3H18, ZNF226, ZNF816
